Source: Rummagene, which extracts columns of genes from supplementary tables. Genes are given as human symbols even where the study used another organism, and not in the table's order.

Genes (11): F9, F3, F2, F8, ATP5PF, F10, MAMLD1, F5, F12, F11, F7
Column: 41598_2024_Article_80923.nxml-Table_1-Functions

Paper: PMC11608357
